Paper: PMC6742430
Source: Rummagene, which extracts columns of genes from supplementary tables. Genes are given as human symbols even where the study used another organism, and not in the table's order.

Column: v1.xml-Table_A1-In-Person_Survey_Only
Genes (10): ATM BRCA2 CDH1 CHEK2 NBN NF1 PALB2 PTEN STK11 TP53

Column: v1.xml-Table_A2-Gene; v1.xml-Table_A3-Gene; v1.xml-Table_A4-Gene; v1.xml-Table_A5-Gene; v1.xml-Table_A6-Gene; and 4 more
Genes (16): ATM BARD1 BRIP1 CDH1 CHEK2 MEN1 MRE11 NBN NF1 PALB2 PTEN RAD50 RAD51C RAD51D STK11 TP53
